Source: Rummagene, which extracts columns of genes from supplementary tables. Genes are given as human symbols even where the study used another organism, and not in the table's order.

Genes (151): A2M, ABCB1, AMFR, APOA4, APOB, APOC3, ARF5, ARFGEF1, ARL1, BIRC5, CALD1, CAV1, CAV2, CBY1, CCL5, CCL8, CCND2, CCNK, CCR10, CD3G, CD69, CD86, CDC42, CDH1, CDK6, CLASP2, CLK2, COL5A2, COL6A3, COQ3, CST3, CSTB, CTH, CUL7, DAB2, DEPDC1B, DGKA, DST, DUSP18, DYNLL1, DYNLRB1, DYRK1A, E2F5, EIF3E, EPB41, ETS1, FGF9, FOS, FRS2, FTH1, GADD45G, GCH1, GHR, GK, GLI2, GPD1, GPX4, GRAP2, GRB2, GRK2, GRM4, GTF2B, HCLS1, HNF4G, HOXB4, HTR1D, IL12RB1, IL2, IL20RB, IQGAP1, IRF1, ITGA4, ITGAV, KDR, KIF18A, KIF3C, KLC2, KLRK1, KPNA5, KPNB1, KSR1, LIMS1, LNPEP, LRP12, MAP2K7, MAPK8, MLC1, MTNR1A, MTTP, MUC20, MYLK, MYO9A, NANOG, OSR2, PBX1, PDCD1LG2, PDCD6IP, PGF, PLCL1, PNN, PRKD1, PRNP, PSAT1, PSMB8, PSMB9, PSMD5, PSME2, PTGS2, PYGL, RAB1A, RAB6A, RAB8B, RAD51, RBM8A, RGS4, RPL11, RPL13A, RPL32, RPL4, RPL6, RPS20, SCP2, SEC22B, SEC23A, SF3B1, SFN, SH2B1, SH2B3, SLC19A1, SOCS6, SORBS1, SQLE, SRSF6, STAT3, SUFU, TCAP, TCF12, TPM1, TPM4, TSC1, TUBB3, TYK2, UBA2, UBE2D1, UNC45B, VIM, XRCC2, YWHAZ, ZNF146, ZNF25, ZNF268
Column: 12864_2015_1733_MOESM14_ESM.xlsx-onlyTr1Parameters-commonName

Genes (408): ABI1, ABR, ACOX3, ACSL4, ACSS2, ACTB, ACTR1A, ACTR2, ADAM17, AGPAT4, AKT1, ANGPTL4, AP1B1, AP3D1, AP3S2, APH1A, APOA2, AQP3, AQP5, ARAF, ARF1, ARHGAP19, ARHGAP22, ARHGAP5, ARPC1B, ARRB1, ASB15, ASB6, ASS1, ASXL1, ATF6, ATF6B, ATG5, ATP2A2, ATP2B1, ATP5MF, ATP6V1C1, ATXN7, AURKA, AXL, BAG6, BATF3, BAZ2A, BCKDHA, BDNF, BDP1, BID, BLNK, BMP2, BMP3, BMP4, BMP6, BTG1, C2, C6, C9, CALCRL, CAMK2G, CAPZA1, CARM1, CASP7, CASP8AP2, CAV3, CCAR1, CCL4, CCND3, CD209, CD2AP, CD8A, CD93, CDC37, CDH23, CDKN2D, CEBPA, CENPL, CHRM1, CLK3, CLTA, CNOT7, COL17A1, COL5A1, COPZ1, CPS1, CPSF2, CPT1A, CRADD, CS, CTDP1, CTSA, CTSB, CTSD, CTSG, CTSZ, CYBA, DAAM1, DAB1, DAP3, DAPK1, DCAF11, DCAF8, DERL1, DHX38, DHX58, DIABLO, DNAJC19, DNAJC3, DNASE2, DUSP7, ECHS1, EDNRB, EEF1A1, EEF1G, EFNA1, EIF1B, EIF2B5, EIF3A, EIF4A1, ELP1, EPC1, EPHA1, EPHX1, EPOR, EPS15L1, ETV1, EXOC5, EXOSC3, FADD, FAS, FASLG, FBN1, FBXW7, FCGR1A, FGFR2, FGR, FLT1, FZD6, FZR1, GAB1, GALNS, GAS7, GBA1, GBF1, GDI2, GFI1, GJA1, GLP2R, GNAS, GRB7, GRK5, GRN, GSK3B, GSN, GTF2A1, GTF2I, HJV, HMOX1, HOOK2, HOPX, HSD17B7, HSPA5, HSPD1, HYAL2, IDE, IDH2, IFIT3, IFNAR1, IGF1R, IGFBP3, IKBKG, IL4R, ILF2, INPP1, INPP5A, IRF3, IRF7, IRF8, ITCH, ITGB6, ITPR1, JAK3, KDM4A, KIF23, KLC4, KPNA1, KPNA3, KPNA4, LAMB2, LAMC1, LCK, LDB2, LMO4, LPAR1, LPIN2, LRP10, LRRC41, LRSAM1, M6PR, MAFF, MAGI1, MAGI3, MAN1A1, MAN2A2, MAPK14, MAPKAPK3, MAVS, MAX, MBD3, MCL1, MED15, MED23, MET, MGRN1, MGST1, MICAL1, MICALL1, MID2, MLLT3, MMP15, MRPS11, MTHFR, MTPN, MTR, MTRR, MTX1, MTX2, MX1, MX2, MYC, MYD88, MYH10, MYO10, MYO7A, NACA, NAGS, NCOA4, NCOR1, NDUFS2, NEK11, NEK2, NEK9, NFIA, NFKBIE, NFS1, NHEJ1, NID1, NOS2, NPR1, NR0B2, NR1I2, NSDHL, NSF, OAS2, OAT, OAZ1, ODF2, OSBPL1A, OVOL1, P2RY2, PAN3, PDPK1, PECAM1, PFKM, PGK1, PI4KB, PICK1, PIP4K2C, PISD, PLAU, PML, POLL, POLR3A, POLR3H, PPIB, PPP1CA, PPP1R10, PPP2R2A, PPP2R5B, PRF1, PRKN, PRMT5, PRP4K, PRPF19, PSAP, PSEN1, PSEN2, PSMC1, PSMC6, PSME1, PSTPIP1, PTPN21, PUS1, RAB13, RAB1B, RAB5A, RAB5C, RAE1, RAPGEF6, RARG, RASAL2, RBM39, RELA, RFX5, RGS1, RHOA, RHOF, RHOT2, RIGI, RIPK1, RNF185, RNF4, RNF41, RORC, RPL23, RPL26L1, RPL30, RPRD1B, RPS12, RPS18, RPS3, RPS3A, RTN4R, RXRB, SDHA, SDHB, SDHD, SEC24A, SEC24C, SEC31A, SEC61A1, SERPINB1, SET, SFTPD, SGK3, SH3GL2, SH3GLB2, SHPRH, SIAH2, SLC27A4, SLC9A1, SLIRP, SMAD6, SMAD7, SMARCA4, SMG5, SMPD2, SNRPA, SOCS2, SOCS5, SP1, SP3, SPSB2, SRC, SRPRB, SRSF4, SSR2, STAT2, STAT4, TAP1, TAP2, TBC1D4, TBCD, TBL1XR1, TBL1Y, TCN2, TDRD7, TGFA, TGFBR2, THRB, TLN1, TNFRSF1A, TNKS2, TOM1L1, TOR1A, TRAF3, TRAF3IP2, TRAF7, TRIM26, TRIM38, TRIM39, TRIM5, TRIM8, TRIP4, TRPC1, TTF1, TUBA1A, TUBB1, TXNRD1, UBD, UBE2D2, UBE3B, UBOX5, UEVLD, UQCR10, UQCRC1, UROS, USP18, USP9X, VCL, VCP, VEGFA, VPS72, WAS, YWHAH, ZBP1, ZBTB1, ZBTB33, ZNF184, ZNF672
Column: 12864_2015_1733_MOESM14_ESM.xlsx-Tr1_Tr2Parameters-commonName

Genes (105): ACTA2, ACTR3, ACVR2A, AMN, AQP7, ASB1, ATP6V1B2, ATP6V1E1, BAMBI, BMP1, BST2, CAMK2D, CD3D, CD3E, CDK2, COL4A5, COL5A3, COL6A2, COL7A1, COL8A1, COX6C, CYCS, CYP27A1, DLG3, DOK2, DYNC1H1, DYNLT1, ERBB4, ERCC2, F10, F2, FBN2, FOXO3, FURIN, FXYD2, GNAI2, HIRA, HSP90B1, HUWE1, IFIT5, IGFBP4, IGFBP5, IRS1, ISG15, ITGB5, JAK2, MAP3K1, MAPK6, MMP3, MYH7B, NCALD, NCK1, NDUFB9, NDUFS5, NEK7, NOG, NR3C2, NR6A1, OAS1, OSTF1, P3H3, PI4KA, PKMYT1, PLCE1, POLR1A, PPP2R2C, PPP2R5A, PPP2R5E, PRKCI, PSENEN, PTBP1, RANBP2, RANBP9, RPL34, RPL36, RPLP1, RPS10, RPS19, RPTOR, RREB1, RSF1, RXRG, SMAD2, SNRPE, SST, SSTR5, STAM2, STAT1, TAB2, TAOK1, TGFBR3, TGIF2, TIMP2, TRAF6, TRIM25, TXNIP, UBA52, UBE2Q1, UQCRB, UQCRFS1, USP15, WIPF2, WSB1, XPC, ZBTB7A
Column: 12864_2015_1733_MOESM14_ESM.xlsx-onlyTr2Parameters-commonName

Genes (57): A2M, ABCB11, AMOT, APOB, CAV1, CCDC91, CCL5, CD3G, CERS4, CHGB, CLASP2, CPA6, CSTB, CUL7, DAB2, DHX35, DST, DZIP1, ERC1, FAM13C, FBXO30, GK, GPD1, GSTA2, GZMK, HMGCLL1, HOMER2, ITM2A, KDM7A, KLRK1, LGALS13, LMCD1, MUC20, MYO9A, NACC2, P3H4, PATJ, PCK2, PDCD6IP, PDIA2, PGF, PIGR, PLA1A, PLS3, PLSCR4, PTPRU, PYY, RARB, SFN, SLC19A1, SLC5A10, SUSD2, TCAP, TPM1, UBE4B, USP10, USP6NL
Column: 12864_2015_1733_MOESM15_ESM.xls-onlyTr1NwParam-label

Genes (163): ABR, ACADS, ADAM17, ADGRL2, AFF4, AGPAT3, ANKRD46, ANO10, AP3D1, APOA2, ARVCF, ASS1, ASXL1, ATF6, ATF6B, ATXN7, BAZ2A, BMP3, CCDC93, CCL28, CD276, CD8A, CEBPA, CHRM1, CLCN7, CLDN2, CLDN5, CLTA, COL5A1, CPS1, CPSF2, CPT1A, CTSA, CTSB, CTSD, CTSF, CTSZ, DAPK1, DERL1, DNAJC3, DPCD, DPPA5, ECI2, ELOVL5, ENC1, EPC1, EPOR, FBXO33, FGFR2, FHIP1B, FOLR2, FUT1, FZR1, G6PC1, GAB1, GALK2, GALNS, GBA1, GDI2, GFI1, GJA1, GJA4, GRN, GTF2A1, GTF2I, GUCY1A1, HDLBP, HFE, HMOX1, HS2ST1, HSD17B8, HSPD1, IFNAR1, IGF1R, ITGB6, IVNS1ABP, KLHDC3, KPNA4, L3MBTL2, LACTB2, LAMB2, LAMC1, LBP, LCOR, LMO4, LRG1, LRPAP1, M6PR, MAP3K13, MCAM, MCOLN2, MET, MGRN1, MGST1, MID2, MTAP, MTHFR, MYO7A, NCOA4, NELFCD, NENF, NID1, OAT, OLFML3, OVOL1, PCDH17, PCGF3, PDK3, PIP4K2C, PIP4P1, POC1B, POLR1E, PPOX, PSAP, PSEN2, PTBP3, QSER1, RAB20, RAB34, RAB3GAP2, RASSF8, RENBP, RGL2, RIC1, RORC, SERPINB1, SHTN1, SIRT2, SLC16A13, SLC25A15, SLC29A3, SLC35B2, SLC61A1, SLIRP, SMAD6, STXBP3, TBC1D4, TENT5A, TFF2, TGFA, THRB, THSD7A, TLE4, TMEFF2, TMEM144, TMEM87A, TNKS2, TOX, TPRKB, TRAF7, TRMT10A, TTC7B, TUBB1, UACA, VCL, VCP, VPS18, YLPM1, ZBTB33, ZDHHC7, ZFYVE26, ZNF451, ZSWIM8
Column: 12864_2015_1733_MOESM15_ESM.xls-Tr1_Tr2NwParam-label

Genes (136): ACAP2, ACTA2, ACTR3, ADAT2, ADGRG1, AGXT2, AMN, ANXA4, APEH, AQP1, AQP7, ARG2, ARID4A, ASB1, ATP6V1B2, BAMBI, BGN, BMP1, BTG3, CAMK2D, CATSPER2, CCNL1, CD164, CD3D, CD3E, CDK2, CHKA, CLEC2B, CNOT1, COL7A1, COX7A1, CTPS2, CTR9, CYSLTR2, DGAT2, DLG3, DTNBP1, DYNC1H1, DYRK2, EEF2K, ERMP1, F10, F2, FEM1B, FXYD2, GCC2, GLUD1, GMPR, GPX3, GRB10, GZF1, HEG1, HPS1, IFT122, IGDCC4, IGFBP4, ITGB5, ITIH4, JAK2, JARID2, KAZALD1, KCNJ8, KDM5A, KIF1B, LIMK2, LRRC20, MAPK6, METTL27, MGLL, MMP3, MMUT, MORC2, MRPL52, MYH7B, NDUFB9, NEK7, NNAT, NQO1, NR3C2, NT5DC1, NT5DC2, OSBPL10, P3H3, PALM, PI4KA, PLCE1, PLEKHN1, PLN, POU6F2, PPP2R5E, PPT1, PREP, PTBP1, PTGES, RAI14, RASA2, RFLNA, RNF152, RPL34, RPL36, RPLP1, RPS10, RPS4X, RREB1, RXRG, SERPINH1, SLC26A11, SLC30A5, SLC31A1, SLC38A7, SMARCAD1, SNRPE, SORBS2, ST6GAL1, TAOK1, TBC1D16, TGFBR3, TGIF2, THOP1, TM7SF3, TM9SF3, TMTC3, TPT1, TRAF6, TRDMT1, TSPAN6, TTC14, UBA52, ULBP1, UNC5B, UQCRB, USP15, VNN1, XPC, ZCCHC8, ZNF697
Column: 12864_2015_1733_MOESM15_ESM.xls-onlyTr2NwParam-label

Genes (408): A2M, ABCA1, ABCB1, ABCB11, ABCG2, ACSL3, ADGRF5, AGA, AIF1, AMFR, AMHR2, AMOT, APOA4, APOB, APOC3, APOOL, AQP10, AREG, ARF5, ARFGEF1, ARHGEF28, ARL1, ARL14, ARPP21, ASAH1, ASPM, ATP1B1, ATP5IF1, ATP6V1H, BAZ1A, BEX1, BIRC5, BPIFB3, BPNT2, CA14, CACNB4, CALD1, CAPN10, CAV1, CAV2, CBX4, CBY1, CCDC91, CCL5, CCL8, CCND2, CCNK, CCR10, CD3G, CD48, CD69, CD86, CDC14B, CDC42, CDH1, CDK6, CERS4, CFL2, CHGB, CLASP2, CLCN4, CLEC18A, CLK2, CLPB, CLSTN1, CNN3, CNOT6, COL5A2, COL6A3, COQ3, CPA6, CPD, CRELD2, CRISPLD1, CRY2, CST3, CSTB, CTH, CUL7, CYP20A1, DAB2, DBT, DDR2, DEPDC1B, DGAT1, DGKA, DHX35, DNAJC17, DOLK, DOLPP1, DR1, DST, DTX2, DUSP18, DYNLL1, DYNLRB1, DYNLT3, DYRK1A, DZIP1, E2F5, ECHDC1, EGFL8, EIF3E, ENPP3, ENTPD7, EPB41, ERC1, ERP29, ETS1, EXTL1, FABP4, FABP6, FADS6, FAM13C, FAM177A1, FAM3B, FBXL22, FBXO30, FBXO9, FCAR, FERMT1, FGF9, FNIP1, FOLH1, FOS, FOXN3, FRMD4B, FRS2, FTH1, GADD45G, GAL, GBP4, GCH1, GCLM, GCM1, GCOM1, GHITM, GHR, GHRL, GJD3, GK, GLI2, GNE, GPD1, GPR37, GPR4, GPT2, GPX4, GRAP2, GRB2, GRK2, GRM4, GSTA2, GTF2B, GZMK, GZMM, H2AC1, HBZ, HCFC2, HCLS1, HCN3, HEXA, HMBOX1, HMGB2, HMGCLL1, HNF4G, HOMER2, HOXB4, HTR1D, HYAL1, IAH1, IFRD2, IL12RB1, IL2, IL20RB, IQGAP1, IRF1, ITGA4, ITGAV, ITM2A, JAM3, KCMF1, KCNH2, KDM7A, KDR, KIF18A, KIF3C, KLC2, KLF10, KLF11, KLHL3, KLRK1, KPNA5, KPNB1, KSR1, LAD1, LAMP1, LAMP2, LCT, LGALS13, LGALS4, LHFPL2, LIMS1, LMCD1, LNPEP, LRP12, LRRC19, LRRN2, LRRTM4, LY9, MAN2B1, MAP2K7, MAPK8, MDFI, MDFIC, MELK, MICU2, MINPP1, MLC1, MOSPD2, MT-CO2, MT-CO3, MT-ND6, MTNR1A, MTTP, MUC20, MYCBP2, MYLK, MYO9A, NAALADL1, NACC2, NANOG, NDRG3, NDST4, NEK1, NEURL2, NEUROD1, NIBAN2, NKAIN1, NPTN, NREP, NSMCE4A, NSUN2, NUDT14, NUDT5, OSR2, OTUB2, P3H4, PATJ, PBK, PBX1, PCK2, PCSK5, PDCD1LG2, PDCD6IP, PDIA2, PELI1, PGF, PGM3, PGRMC2, PHTF2, PIGH, PIGR, PLA1A, PLAT, PLCL1, PLIN3, PLS3, PLSCR4, PMVK, PNISR, PNN, POLDIP3, PON2, PRAP1, PREX2, PRKD1, PRNP, PROX1, PSAT1, PSMB8, PSMB9, PSMD5, PSME2, PTGS2, PTPRU, PYGL, PYGM, PYGO2, PYY, RAB1A, RAB6A, RAB8B, RAD51, RARB, RASGEF1A, RBM8A, RGS2, RGS22, RGS4, RIMKLB, RNASE10, RNF39, RPL11, RPL13A, RPL32, RPL4, RPL6, RPS20, RTN4, RWDD2A, S100A10, SACK1B, SCG2, SCN2A, SCP2, SCUBE3, SCYL3, SEC22B, SEC23A, SERINC2, SERINC3, SERPINB8, SEZ6L2, SF3B1, SFN, SFT2D2, SH2B1, SH2B3, SIPA1, SIT1, SLC15A1, SLC19A1, SLC23A2, SLC25A43, SLC26A6, SLC30A1, SLC34A3, SLC35G1, SLC41A2, SLC5A10, SLC6A8, SLC7A11, SLITRK3, SLITRK6, SNTA1, SOCS6, SORBS1, SPINT1, SPRYD4, SQLE, SRSF6, STAT3, STK25, SUFU, SUSD2, SUSD6, TACO1, TCAP, TCF12, TDRD10, TFPI, THOC3, TLR8, TM6SF1, TMBIM6, TMEM161B, TMEM71, TMOD2, TMSB4X, TMX1, TNFSF13B, TPM1, TPM4, TRIM14, TRIM15, TRIM40, TSC1, TSHZ2, TSPO, TTC8, TUBB3, TYK2, UBA2, UBE2D1, UBE4B, UFD1, UNC45B, UNC5A, USP10, USP6NL, VIM, WDTC1, WNK1, WRNIP1, XRCC1, XRCC2, YWHAZ, ZBTB10, ZC3H7A, ZDHHC8, ZNF106, ZNF142, ZNF146, ZNF25, ZNF268, ZNF326, ZXDC
Column: 12864_2015_1733_MOESM13_ESM.xlsx-onlyTr1Genes-ABHD2

Genes (951): AAMP, ABCB9, ABCC2, ABCC8, ABCF1, ABI1, ABR, ACAA1, ACADS, ACADVL, ACAT2, ACIN1, ACOX3, ACR, ACSL4, ACSS2, ACTB, ACTR1A, ACTR2, ADAM17, ADAMTS4, ADAMTS5, ADCK1, ADCK5, ADGRL2, ADIPOR1, ADIPOR2, ADNP2, ADPGK, AEBP1, AFF4, AGPAT1, AGPAT3, AGPAT4, AKAP10, AKT1, ALDH18A1, ALDH2, ALDH3A2, ALDH6A1, ALDH9A1, ANGPTL4, ANKHD1, ANKRD46, ANKS1A, ANO10, ANO6, ANXA2, AOC1, AP1B1, AP3D1, AP3S2, APEX2, APH1A, APOA2, AQP3, AQP5, ARAF, ARF1, ARFGEF3, ARHGAP19, ARHGAP22, ARHGAP5, ARHGEF19, ARMC9, ARPC1B, ARRB1, ARSL, ARVCF, ASB15, ASB6, ASPH, ASS1, ASXL1, ATAT1, ATF6, ATF6B, ATG5, ATP2A2, ATP2B1, ATP5MC2, ATP5MF, ATP6V1C1, ATP7B, ATXN7, AURKA, AVPI1, AXL, B3GALNT2, B3GALT4, B3GNT7, B4GALNT1, B4GALT3, BAG6, BAK1, BATF3, BAZ2A, BBS4, BCKDHA, BCL2L11, BDNF, BDP1, BID, BIN1, BLNK, BLTP1, BMP2, BMP3, BMP4, BMP6, BTG1, C1QTNF2, C1QTNF6, C2, C2CD3, C4A, C6, C9, CALCRL, CAMK1, CAMK2G, CAMSAP1, CAPZA1, CAPZA2, CARM1, CASP7, CASP8AP2, CAV3, CCAR1, CCDC18, CCDC93, CCL28, CCL4, CCN2, CCND3, CCNJ, CD209, CD276, CD2AP, CD82, CD8A, CD93, CDC37, CDH23, CDKN2D, CEBPA, CENPL, CEP41, CERS2, CETN3, CFB, CHIT1, CHRM1, CILK1, CIZ1, CLCA4, CLCN3, CLCN7, CLDN2, CLDN23, CLDN4, CLDN5, CLK3, CLN3, CLTA, CLYBL, CNEP1R1, CNN2, CNNM2, CNOT7, CNPY3, COG2, COG5, COG8, COL17A1, COL5A1, COPS7A, COPZ1, COX15, CPEB4, CPNE1, CPNE3, CPS1, CPSF2, CPT1A, CRADD, CREG1, CRELD1, CRP, CS, CSPG4, CSPP1, CSTF2T, CTDP1, CTSA, CTSB, CTSD, CTSF, CTSG, CTSZ, CUEDC2, CX3CL1, CYB561D1, CYBA, CYP2J2, CYP7B1, CYYR1, DAAM1, DAB1, DAP3, DAPK1, DCAF11, DCAF8, DCTD, DDOST, DDR1, DENND1A, DENND2D, DENND4C, DEPDC5, DERL1, DGCR2, DHX38, DHX58, DIABLO, DISC1, DLL1, DNAJC14, DNAJC19, DNAJC3, DNASE1L1, DNASE2, DOCK7, DOCK8, DOP1A, DPCD, DPF3, DPP4, DPPA5, DRG1, DUSP7, DXO, E4F1, ECHS1, ECI2, EDC3, EDNRB, EEF1A1, EEF1G, EFNA1, EHF, EIF1B, EIF2B5, EIF3A, EIF4A1, EIF4ENIF1, ELOVL5, ELP1, EMC9, EML5, ENC1, ENO4, ENSA, ENTPD5, EPC1, EPHA1, EPHX1, EPHX2, EPOR, EPS15L1, EPS8L3, ERGIC3, ERO1A, ESCO2, ESM1, ESRP1, ETFDH, ETV1, EXOC5, EXOSC3, FADD, FAM171B, FAS, FASLG, FBN1, FBXO33, FBXO7, FBXW7, FCGR1A, FCGRT, FERMT2, FFAR2, FGFR2, FGR, FHIP1B, FICD, FKBP4, FKBP7, FKBPL, FKTN, FLT1, FLVCR1, FLVCR2, FMR1, FOLR1, FOLR2, FRRS1, FTO, FUT1, FYCO1, FZD6, FZR1, G6PC1, GAB1, GALK2, GALM, GALNS, GALNT2, GAS2L1, GAS7, GBA1, GBF1, GCNT2, GDAP2, GDI2, GDPD2, GFI1, GIGYF2, GJA1, GJA4, GLP2R, GLUL, GNAS, GOLGA3, GOLGA7, GOT2, GPAT4, GRAMD2A, GRB7, GRK5, GRN, GSK3B, GSN, GSTZ1, GTF2A1, GTF2I, GTPBP1, GUCY1A1, HACD3, HADH, HADHA, HCST, HDGF, HDLBP, HEATR5B, HECTD1, HELZ, HFE, HJV, HKDC1, HMOX1, HOMEZ, HOOK2, HOPX, HPCAL1, HRK, HS2ST1, HS3ST3B1, HSD17B14, HSD17B7, HSD17B8, HSPA13, HSPA5, HSPB8, HSPD1, HYAL2, HYCC2, ID2, IDE, IDH2, IFI44, IFIT3, IFNAR1, IGF1R, IGF2R, IGFBP3, IKBKG, IL17RC, IL1RAPL2, IL4R, ILF2, INPP1, INPP5A, IRF3, IRF7, IRF8, ISG20L2, ITCH, ITGB6, ITM2C, ITPA, ITPK1, ITPR1, ITPRID2, IVNS1ABP, JADE3, JAK3, KBTBD7, KCNE3, KDM4A, KIAA1671, KIAA1958, KIF23, KIR2DL1, KLC4, KLF13, KLF16, KLHDC3, KLHL22, KPNA1, KPNA3, KPNA4, KREMEN1, KRR1, KRT2, L3MBTL2, LACTB2, LAMB2, LAMC1, LAS1L, LBP, LCK, LCLAT1, LCOR, LDB2, LEO1, LEPROT, LGALS8, LGALS9, LGR5, LIPH, LMAN2, LMO4, LPAR1, LPAR6, LPIN1, LPIN2, LPIN3, LRAT, LRG1, LRIG3, LRP10, LRPAP1, LRRC28, LRRC41, LRRC8A, LRSAM1, LYSMD1, LYSMD4, LYZ, M6PR, MAFF, MAGEF1, MAGI1, MAGI3, MAN1A1, MAN2A1, MAN2A2, MAOB, MAP3K13, MAP7, MAPK14, MAPKAPK3, MARS2, MAVS, MAX, MBD3, MCAM, MCL1, MCM3AP, MCOLN2, MCTP2, MED15, MED23, MESD, MET, METTL6, MFSD2A, MFSD6, MGAT2, MGAT4A, MGRN1, MGST1, MICAL1, MICALL1, MID2, MIEF1, MINDY1, MLLT3, MLYCD, MMP15, MOCS1, MON2, MRPS11, MS4A2, MSL2, MSRB1, MT-ND2, MTAP, MTARC2, MTHFR, MTMR14, MTPN, MTR, MTRR, MTX1, MTX2, MUS81, MX1, MX2, MYC, MYD88, MYH10, MYO10, MYO1E, MYO7A, NAA15, NACA, NAGS, NAPRT, NCOA4, NCOR1, NDST2, NDUFS2, NEK11, NEK2, NEK4, NEK9, NELFCD, NELFE, NENF, NFIA, NFKBIE, NFS1, NHEJ1, NID1, NOS2, NPPC, NPR1, NR0B2, NR1I2, NSDHL, NSF, NTAN1, NUDT12, OAS2, OAT, OAZ1, ODF2, OGG1, OLFML3, OPTN, OSBPL1A, OSBPL5, OSGEPL1, OTUB1, OVOL1, P2RY2, PAN3, PBXIP1, PCCB, PCDH17, PCGF3, PDK2, PDK3, PDPK1, PDZD2, PECAM1, PEG3, PEPD, PFKFB4, PFKM, PGGT1B, PGK1, PHETA1, PHF1, PHF12, PHF20, PI3, PI4KB, PICK1, PIGA, PIGO, PIGT, PINX1, PIP4K2C, PIP4P1, PIP4P2, PISD, PITPNM1, PKIG, PLAU, PLEKHF1, PLEKHG3, PLEKHH2, PLPP5, PLPP6, PML, PNMA1, PNPLA2, POC1B, POGK, POGZ, POLL, POLR1E, POLR1H, POLR3A, POLR3H, POMGNT1, POR, PPEF1, PPIB, PPIL2, PPIP5K1, PPM1F, PPOX, PPP1CA, PPP1R10, PPP1R11, PPP2R2A, PPP2R5B, PPT2, PRF1, PRIMA1, PRKN, PRMT2, PRMT5, PRP4K, PRPF19, PRPF31, PRUNE1, PSAP, PSD3, PSEN1, PSEN2, PSMC1, PSMC6, PSME1, PSTPIP1, PTBP3, PTMA, PTPN21, PUM1, PUS1, PWWP2B, PXK, QSER1, QTRT2, R3HDM1, RAB13, RAB1B, RAB20, RAB23, RAB34, RAB3GAP1, RAB3GAP2, RAB5A, RAB5C, RAD23B, RAE1, RALGPS1, RANBP3, RAPGEF6, RARG, RASAL2, RASSF8, RBM39, RBM47, RCAN2, REEP4, RELA, RENBP, RFTN2, RFX5, RGL2, RGS1, RHBDD3, RHOA, RHOF, RHOT2, RIC1, RIGI, RILPL1, RINT1, RIPK1, RNASET2, RNF114, RNF185, RNF20, RNF216, RNF4, RNF41, RORC, RPL22, RPL23, RPL26L1, RPL30, RPRD1B, RPS12, RPS18, RPS3, RPS3A, RTN4R, RUSC1, RXRB, RYK, SBNO1, SCAMP2, SDHA, SDHB, SDHD, SDR39U1, SEC24A, SEC24C, SEC31A, SEC61A1, SECISBP2, SEL1L2, SELENOK, SEPHS2, SERPINB1, SET, SETD1A, SETX, SFTPD, SFXN2, SGK3, SH3GL2, SH3GLB2, SHISA5, SHMT2, SHPRH, SHTN1, SIAH2, SIRT2, SIRT3, SIRT5, SIRT6, SLAMF7, SLC16A13, SLC16A7, SLC16A8, SLC18A1, SLC23A1, SLC25A15, SLC25A25, SLC27A4, SLC29A3, SLC2A2, SLC30A6, SLC31A2, SLC35A3, SLC35B2, SLC38A6, SLC39A1, SLC39A5, SLC39A7, SLC39A9, SLC3A2, SLC44A4, SLC5A5, SLC5A9, SLC61A1, SLC67A2, SLC6A19, SLC8B1, SLC9A1, SLC9A2, SLIRP, SMAD6, SMAD7, SMARCA4, SMG5, SMNDC1, SMPD2, SMS, SMYD2, SMYD4, SNRK, SNRPA, SNX1, SNX21, SNX31, SNX33, SOCS2, SOCS5, SP1, SP3, SPSB2, SRC, SRPRB, SRSF4, SSR2, STAB1, STARD3, STAT2, STAT4, STIMATE, STK16, STMN2, STOML1, STX17, STXBP3, SUCLA2, SULT4A1, SUMO2, SYBU, SYNE1, SYS1, TAMALIN, TAOK3, TAP1, TAP2, TBC1D10A, TBC1D4, TBCD, TBL1XR1, TBL1Y, TBX3, TCN2, TCTN1, TDRD7, TENT5A, TES, TFF2, TGFA, TGFBR2, THOC2, THRB, THSD7A, THTPA, TIPARP, TKT, TLE4, TLN1, TM2D2, TMED3, TMEFF2, TMEM144, TMEM14A, TMEM171, TMEM192, TMEM209, TMEM79, TMEM87A, TNFRSF1A, TNKS2, TOM1L1, TOR1A, TOX, TPRKB, TRAF3, TRAF3IP2, TRAF7, TRAFD1, TRANK1, TRIM10, TRIM26, TRIM31, TRIM38, TRIM39, TRIM5, TRIM69, TRIM8, TRIP4, TRMT10A, TRMT6, TRMU, TRPC1, TRPC4AP, TRUB2, TSPAN14, TSPAN15, TSR2, TTC7B, TTF1, TUBA1A, TUBB1, TUSC2, TUT4, TXNRD1, UACA, UBD, UBE2D2, UBE3B, UBOX5, UBTD1, UEVLD, UGGT2, UMPS, UNC5CL, UQCR10, UQCRC1, UROS, USP18, USP9X, UTP3, VCL, VCP, VEGFA, VPS18, VPS26A, VPS26B, VPS36, VPS72, WAS, WDR11, WDR26, WDR46, WHAMM, WHR1, WIZ, WSB2, WTAP, YLPM1, YTHDC2, YWHAH, ZBED5, ZBP1, ZBTB1, ZBTB22, ZBTB33, ZC4H2, ZCCHC2, ZDHHC7, ZFYVE26, ZFYVE27, ZMYM4, ZNF174, ZNF184, ZNF281, ZNF451, ZNF511, ZNF672, ZNF687, ZNF827, ZNRF3, ZRSR2, ZSCAN26, ZSWIM3, ZSWIM8
Column: 12864_2015_1733_MOESM13_ESM.xlsx-Tr1_Tr2Genes-CC2D2A

Genes (329): ACAP2, ACLY, ACTA2, ACTR3, ACVR2A, ADAT2, ADGRG1, AGXT2, AHCY, AKAP1, AMN, ANKIB1, ANXA4, APEH, AQP1, AQP7, ARG2, ARHGAP31, ARID4A, ASB1, ATP6V1B2, ATP6V1E1, ATRN, BAMBI, BCAS2, BCKDHB, BET1L, BGN, BIVM, BLZF1, BMP1, BST2, BTG3, CA9, CAMK2D, CAMKK2, CAPRIN1, CATSPER2, CCDC106, CCNL1, CD164, CD34, CD3D, CD3E, CDK2, CDS1, CDS2, CHD3, CHKA, CLEC2B, CNOT1, COL4A5, COL5A3, COL6A2, COL7A1, COL8A1, COMMD10, COX19, COX6C, COX7A1, CRYBB1, CSAD, CTPS2, CTR9, CYB5D2, CYCS, CYP27A1, CYSLTR2, DESI1, DGAT2, DLG3, DNAJC24, DOK2, DTNBP1, DYNC1H1, DYNLT1, DYRK2, EDEM3, EEF2K, EI24, EMC3, EOMES, ERBB4, ERCC2, ERMP1, EWSR1, EXD3, F10, F2, FAM110B, FBN2, FBXO21, FBXW4, FEM1B, FHL5, FITM2, FLRT2, FOXO3, FURIN, FXYD2, GCC2, GCLC, GLUD1, GMPR, GNAI2, GNL3L, GNPTAB, GOPC, GPR143, GPX3, GPX7, GRB10, GZF1, HEG1, HIGD2A, HIRA, HPS1, HS3ST6, HSP90B1, HUWE1, HYAL3, HYOU1, IFIT5, IFT122, IGDCC4, IGFBP4, IGFBP5, IRS1, ISG15, ITGB5, ITIH4, JAK2, JARID2, KAZALD1, KCNB2, KCNJ8, KCTD17, KDM5A, KIF1B, KIF7, KLF17, KLHL25, KLRB1, KYNU, LAMTOR2, LCAT, LIMK2, LMX1A, LPAR4, LRP11, LRRC20, MAP3K1, MAPK6, MB21D2, METTL27, MGLL, MLF2, MMP3, MMUT, MORC2, MORN4, MRPL52, MRPS10, MSL1, MT-ATP6, MT-CYB, MT-ND1, MYH7B, MYOG, NCALD, NCK1, NDUFB9, NDUFS5, NEIL1, NEK7, NFIL3, NNAT, NOG, NQO1, NR3C2, NR6A1, NSD3, NT5DC1, NT5DC2, NUDT18, OAS1, OGN, OSBPL10, OSTF1, P3H3, PALM, PARL, PARP12, PARP14, PBRM1, PCMT1, PCSK1, PDCL, PDE7A, PDHB, PEX11A, PI4KA, PKMYT1, PLCE1, PLEKHN1, PLN, POLR1A, POU6F2, PPP2R2C, PPP2R5A, PPP2R5E, PPT1, PREP, PRKCI, PRKRIP1, PRRT2, PSENEN, PTBP1, PTGES, RABGAP1, RAI14, RANBP2, RANBP9, RASA2, RBM4B, RDH10, RFLNA, RNF139, RNF152, RPL34, RPL36, RPLP1, RPS10, RPS19, RPS4X, RPTOR, RREB1, RSF1, RTP4, RUBCN, RXRG, RYR1, SAT1, SC5D, SDF2L1, SELENBP1, SEMA3G, SERPINH1, SGPL1, SHE, SLC25A19, SLC26A11, SLC27A5, SLC30A5, SLC31A1, SLC35A5, SLC37A4, SLC38A7, SLC41A3, SLC7A6OS, SLC9A6, SMAD2, SMARCAD1, SNRPE, SNX7, SORBS2, SPAST, SPTLC2, SRL, SRPX, SST, SSTR5, ST6GAL1, ST7, STAM2, STAT1, STK39, STXBP6, SUDS3, TAB2, TAOK1, TBC1D16, TCF21, TDP1, TFAM, TGFBR3, TGIF2, THOP1, TIMP2, TINF2, TLCD3A, TM7SF3, TM9SF3, TMEM86B, TMTC3, TNIP1, TNNC1, TOP3B, TPT1, TRAF6, TRDMT1, TRIM13, TRIM25, TSPAN6, TTC14, TTC9, TTYH3, TXNIP, UBA52, UBE2Q1, ULBP1, UNC5B, UQCRB, UQCRFS1, USP15, VLDLR, VNN1, VPS13D, VPS33A, VSIG10, VTI1A, WIPF2, WSB1, XPC, ZBTB7A, ZCCHC8, ZNF408, ZNF697, ZNF783
Column: 12864_2015_1733_MOESM13_ESM.xlsx-onlyTr2Genes-PLEKHA7

Paper: PMC4518884
